Gene lists read by software from the paper's tables and supplementary files (Rummagene). Names were converted to human gene symbols, whatever the organism studied; row order is not kept.

Genes (17): ARF1 ATP5F1E AZGP1 BGN CLTC COL1A1 FAM13C FLNC GPS1 GSN GSTM2 KLK2 PGK1 SFRP4 SRD5A2 TPM2 TPX2
Column: 1471-2164-14-690.nxml--Gene_Assay; 1471-2164-14-690-S2.docx-0-Official_Symbol; 1471-2164-14-690-S1.docx-0-Official_Symbol
Caption: Cp measurements per gene run during analytical validation and the subsequent clinical validation. Table **7**  Performance of the RT-PCR positive controlARF1ATP5EAZGP1BGNCLTCCOL1A1FAM13C1FLNCGPS1GSNGSTM2KLK2PGK1SFRP4SRD5A2TPM2TPX2

Genes (18): ARF1 ATP5F1E AZGP1 BGN CLTC COL1A1 FAM13C FLNC GPS1 GSN GSTM2 KLK2 NBEAL2 PGK1 SFRP4 SRD5A2 TPM2 TPX2
Column: 1471-2164-14-690.nxml--Gene_Assay_Score

Paper: PMC4007703
